Paper: PMC9134770
Source: Rummagene, which extracts columns of genes from supplementary tables. Genes are given as human symbols even where the study used another organism, and not in the table's order.

Column: mmc1.docx-1-Gene_name
Caption: Supplementary material
Genes (26): TUT4, FAM53B, SLIT2, MPDZ, AFF1, FAT3, E2F7, SPEG, NRM, MPZL3, RNF40, ERAP1, SIK2, BEND4, CDX1, PAK3, MCM4, LRP1, HTRA4, GCC2, SYN1, SRPRA, NGLY1, MEIOB, FBXL6, ESF1
